Paper: PMC11385758
Gene lists read by software from the paper's tables and supplementary files (Rummagene). Names were converted to human gene symbols, whatever the organism studied; row order is not kept.

Column: mmc5.xlsx-Table_S5-Table_S5_Comparison_of_O-Glycopeptide_in_HCCC-9810_OE_and_Vector_Samples_The_O-glycopeptides_were_quantified_in_at_least_two_biological_replicates
Genes (12): HCFC1 AGFG2 MUC1 ASPH ERP44 GOLM1 RIPK1 CLN3 TFRC PODXL GPC1 RBM12
